Paper: PMC12183871 (part 2 of 5)
Gene lists read by software from the paper's tables and supplementary files (Rummagene). Names were converted to human gene symbols, whatever the organism studied; row order is not kept.

Column: 12933_2025_2749_MOESM11_ESM.csv--SYMBOL
Genes (1037): ADAM9, MSRA, RNF217, SYNPO2, GPR160, CD109, SP3, GSK3B, SYTL3, SLC18A1, HEMK2, STX12, SBNO1, ANKFN1, BTG2, RIMS2, MYOM1, RAPGEF6, BNIP3L, ZFAT, AFAP1, TRAP1, PCTP, MAP4K4, ESR1, TANC2, GLT1D1, ZFHX3, PTH2R, HNRNPD, OR10T2, RALBP1, SPG21, KANSL1L, MAT2B, NFE2L2, NCF2, TMEM266, EFCAB5, NUAK2, REG3G, CDH5, SP100, APC, RABGAP1L, PDZD2, CDH4, BTG1, LYST, SERPINB3, CACNB2, URI1, CCDC152, AHNAK, RNF152, PIK3R5, COPRS, DNAAF9, ATAD1, CSGALNACT2, CEP85L, CDK8, EGLN1, PUS10, RAG2, CCL2, IMMT, FHOD3, PDE3B, IL17RA, SLC7A11, FRMD3, PPBP, FMNL2, UBN2, FAM184A, SNX7, PHF3, UBE2E2, CARD18, NEGR1, KLHL32, SOAT1, STIM2, HOMER3, CDC50A, HGF, TATDN2, NR3C1, STAT1, CYRIA, UPP2, FABP5, ARHGAP24, PAG1, RUNX2, NIBAN1, CHDH, PMFBP1, AMIGO2, SYPL1, MYH14, HAS1, STOX2, ST18, NDUFB3, PTF1A, CERS3, UACA, SLC38A4, PPP1R9A, TIGAR, CBR4, DOCK4, HAVCR2, LAIR1, FPR1, MS4A2, PTCD2, SIGLEC5, ST6GALNAC5, NDUFAF6, C4orf33, TIGD4, ABCA1, TMEM217, TP73, PRLHR, ANKRD44, SMIM18, HLX, AKT3, SDHD, DAW1, SMIM20, DEFA1B, PAXBP1, MYO1B, FKBP9, HHAT, STK35, EXOC5, RABEP1, LINS1, CYP2R1, SV2C, HLCS, MPZL3, GOT2, HNF1B, AGBL2, IQGAP1, INA, VPS54, PPM1K, LRRC20, LPGAT1, ARL6IP6, CPNE8, PTBP2, IFI30, ATM, ANKMY2, PTPN1, C5AR2, BTAF1, MRPL32, ATP5MC3, ERMN, NAV2, RNF144B, KTI12, RGSL1, RSPO2, USP25, RERE, SBF2, PTPRO, RB1CC1, TMEM154, NCOA1, ERVFRD-1, SLC25A32, MCTP2, NETO2, CCN3, SPOCK2, OAZ2, PRLR, KCNAB1, SOD3, PCSK1, ARNT, PDE8A, MARCHF8, FER, TPSD1, HRH1, CDC42SE2, CDIN1, RYR1, GLCCI1, DHRS7B, B4GALT5, NXPE4, EPB41, COL23A1, AMN1, BCL9L, SUCLG2, SOX30, FGD6, DMXL2, FOXP1, SLC1A3, ACVR2A, NRBF2, PTPN2, CLEC2L, ACSL3, PBX1, CPOX, SLAIN1, CPQ, ARIH1, EPC2, CWC27, PIGU, SCG3, SFRP1, NTM, PLAC8, EMP2, CCNY, LILRA2, BCL2L11, AATF, CRYM, TDRD5, EP300, FRS2, RCSD1, DTHD1, LCLAT1, ZDHHC14, MPEG1, RCAN2, ANXA5, CD53, VPREB1, PRKAG2, GOLGA7, SH3RF1, RPRD1B, GPCPD1, BAZ2B, FRMD4A, MECOM, C10orf90, GPR141, PAX3, CLEC6A, SPRY1, SRGAP1, GZMB, TM4SF4, FZD1, CEP57, RGMA, IRX3, FAM124B, ZNF608, RIGI, AKTIP, AP1S3, PMS1, SMIM14, TGM3, CCDC97, SLC30A1, RASSF5, CUX2, ZNF680, LRRC8C, MR1, SIPA1L2, KLF4, LMNB1, BCL2, VAPA, CBLB, ALOX5, CLEC17A, DNAJA2, PIH1D2, BEND5, USP15, LVRN, GLS2, GRIP1, FRMD1, ERC1, AOPEP, FMOD, SGIP1, RAD23B, SNX10, OBI1, TENM2, CTSO, AUH, JDP2, DPYD, AZIN2, PGD, UBR5, WDR36, PDE8B, SMAD9, NEK7, CORIN, RNF13, LIN7A, CFLAR, TCP11L2, GOLGA4, FLNB, UBP1, ADHFE1, TRIQK, SP4, PLD1, EPAS1, AZIN1, RNF2, ARFIP1, ZEB1, UBR2, VPS4B, TULP4, ASAP1, IBTK, NUBPL, CDK5RAP2, ZMAT3, TP53INP2, PKP4, SLCO4C1, BCLAF1, ENPP2, PDE5A, ZNF230, PNRC1, MARCKS, OR51V1, CSGALNACT1, CCDC170, PIAS2, ALG9, MBOAT4, GAD2, HAL, GLT8D2, ZNF780A, KMO, METTL9, MCF2L2, IRGC, SUMF1, CERT1, C8orf34, GART, CLEC4A, TCN1, CTSH, CD14, TSPAN2, DIS3L2, OTUD3, RAB3C, BACH2, SLC4A3, RBMS1, NCALD, TSHZ3, ZNF337, RCVRN, FGGY, TRPS1, ZBTB7C, BTD, ARB2A, PUS3, KCNMB2, ZFYVE9, ATP23, RPAP3, DHRS7, ABCA13, LY86, NCOA2, APBA1, SLC30A5, EDN1, PPARGC1A, NIPAL2, CFAP20DC, SDHAF3, WAPL, MARCO, HTR1F, DIPK1A, CYP1B1, SAMHD1, REC114, PIAS1, GCLC, COP1, DOCK9, LEAP2, SCAPER, DMRTA2, LARP1, MRPS22, IMPACT, ITCH, JPH2, HDAC4, CD163, SGMS2, GASK1B, GFI1, COX18, FAM227B, ANK2, NDRG1, ATP8B1, SULT1B1, PHIP, PSEN1, NPAS2, EIF3E, HMBOX1, PDLIM5, TBC1D1, MED13, ZBTB18, NLRP12, BACH1, LHX2, CASP12, OR52W1, TM4SF18, PARP8, RASSF3, KIAA1217, ALDOB, SMURF2, CCDC149, PLAAT2, HSPBAP1, ARSJ, CYP39A1, AP3S2, PPP1R17, SBSPON, COL14A1, CHAC2, SV2B, MRPL33, DUS4L, RBFOX2, GPR65, MACF1, ANO10, NOS1, BOD1L1, SPIDR, ZCWPW2, TRABD2A, ZNF407, IP6K2, P2RY1, HIPK3, SEC62, IFT43, FABP12, KCTD12, MRPL42, CCDC6, IL22RA2, EPB41L3, SASH1, INTS10, CAMTA1, SNRNP27, UBQLN1, ITGB1, ZMYND11, SLC16A7, FAM177A1, DGKI, ICA1, CD200R1, TFDP2, ITGB6, OMA1, TRIB2, FAM120B, ST6GAL2, SCAMP1, TRPM1, RNGTT, NDFIP2, DMTF1, APBB2, BDNF, TSEN2, NF1, HSPA9, GAS7, AAK1, MAP3K3, PRAG1, ACKR3, S100A8, ADGRV1, KAT6A, RALGAPA2, NEUROD1, EVI5, TDRD7, HDDC2, RELN, LPIN2, ABCB11, GNL2, FLVCR2, CHST1, STRBP, CSMD3, NANOS1, UTRN, ESRP1, SLCO5A1, FAM135B, GSDME, KCNJ15, CIP2A, LAMB1, RAB2A, RGS1, ATP9B, SRBD1, ASB7, RTN4IP1, TMEM192, SCN8A, BDP1, RGS2, TRPC1, EXOC1, ZNF263, CYP3A5, RSRC1, TBC1D10A, CCL20, ANKRD50, TMC1, CREB5, KLF6, IVNS1ABP, LIX1, PTPRJ, EIF2AK4, EMB, BANK1, DLG1, MYOZ2, PECR, ECHDC1, SPMIP3, TMTC2, KIAA0825, CRYL1, DENND1A, TRAPPC8, SMARCC1, SLC26A4, NSUN7, GIGYF2, WDR47, TNFSF12-TNFSF13, KLHL25, POLN, GIMD1, PRMT2, MICU2, HINT1, KY, HRH2, BCL6, G2E3, RAPH1, ZNF292, CLOCK, TICAM2, CLEC12A, POU5F1B, CD28, TMPRSS6, CAPN13, SCG2, EBLN2, WDR7, RBL2, EXOC6, GATA3, PMS2, ZBTB40, MINAR1, RNASE4, NSL1, TBC1D8, INSIG2, S100A11, DSP, MDH2, LILRA5, SDR42E1, TANC1, SLC1A2, ARL5B, SESN3, TAT, SNRPE, RUFY3, DSC1, ALMS1, MKLN1, FCRL1, AASDHPPT, GNGT2, GALNT7, SGPP2, BTLA, TLCD4, HVCN1, IRF8, CRTC3, ABCD3, PHACTR3, PDE1C, GRAMD1B, COMMD10, WDR49, SLC39A10, LYPD1, TMEM39A, ZNF365, SH3RF2, CCDC141, TBC1D4, ECT2L, SMIM21, CD36, CNR1, IFNAR1, MTHFD1L, CTHRC1, IL1R2, CPAMD8, GBA3, GLP2R, RNF112, FGFR1, SNX30, RIOX2, TMEM131, HDAC9, TMEM182, WDFY4, ETS1, SDK2, NRXN1, MAP2K5, ATG7, NOCT, REEP5, VEPH1, FAM110B, FAM168A, RORB, AHI1, EEA1, TFEC, SLC8A1, KIF16B, GARS1, TMEM252, VRK2, CRIP3, MFHAS1, ZNF845, TBX3, ZNF398, FCN1, EFNA5, PRDM2, SPAG1, NAGK, CPEB4, MAP4K3, SCMH1, DYNC2LI1, TPRG1, THBS4, APBB1IP, NLRP3, AGTPBP1, ICOS, KAT6B, S100A9, CD101, FBXL5, CALCOCO1, FOXI2, EBF1, ZNF648, APAF1, YTHDC2, NMBR, GPR149, TBC1D5, AKAP13, MYBPC1, SP140L, COL21A1, TFCP2L1, CD86, WDPCP, PDE10A, RFC3, LPP, GNG12, UBR4, PFDN4, KDM7A, EPM2A, PKD1L1, VPS13A, UBE2E1, AADACL3, CACNA1E, CTSB, EDC3, MAFB, GRAMD4, SCARB2, TMTC1, NTNG2, OTULINL, MSRB3, ATL2, PLK2, TSEN15, CAB39, CPLX2, CES1, LMO4, CMYA5, DIPK2A, PSMF1, CD1B, COL6A3, PKN2, PIK3R1, NSD2, ATP11B, LYPD6B, C15orf40, LPL, NACC2, PRPF18, NARS2, ZDHHC18, AP3B1, FCHSD2, LHFPL5, POLR3B, C1QL2, PLBD1, CAPZA2, PLB1, PREX2, NUP37, NPVF, PHACTR2, KRTAP19-8, CLEC4E, ASIP, HOMER1, TANK, WNK1, SORCS1, SFMBT1, WDR19, ZNF552, IGSF6, PLEK, DOP1A, PPARD, MDFIC, CXCL6, TPD52L1, CNIH3, SNX18, AIG1, KCTD9, WDFY3, BLTP3B, TEKT2, MACROD2, SCRG1, DNAL1, OGDH, LRRN1, IL36R, VPS8, TMEM168, MBD3L3, DCLK3, PPARG, S100A12, ZCCHC7, SCAP, NLRC4, DLGAP1, CFHR4, GON4L, SORL1, MAP2K1, RRAS2, EMSY, TLE1, PRR12, CCDC62, FOXN3, ARL15, GYPC, CCDC146, MAN1A2, A2ML1, CD55, DYSF, AQP9, DAPK2, MYOT, RNF38, FBXL17, ANKRD7, PRORP, STARD13, CPEB3, GNG10, ELOA, DGCR2, TFAM, SLC25A46, SRPRA, HTRA3, PCSK5, METAP1, MSR1, KCNJ2, GATB, MYL2, MTMR7, B3GALT2, ZSCAN26, AZI2, RNF149, MED21, MIS18BP1, FDX1, ABCE1, TBXT, JAG1, CPD, ATAD2, ZNF506, SAA1, MRPS14, PCNX1, SPMIP10, EML5, ENPP4, LGALS3, PSTPIP1, LRRC25, ANKMY1, ZBTB20, PRKCH, CALN1, PAK1, CDC42EP3, NUAK1, ALCAM, FAM120A, TMCC3, AGFG1, GPR18, TRIM66, ATG10, VAMP3, CSNK1A1L, CAMK2D, ADAM19, CNTN1, RABGGTA, CELF3, WWP1, SNX13, MGAT4A, BIN1, MAP3K20, OR10V1, LRRK2, SPEF2, TRPM2, TM2D1, COL28A1, BAZ1A, CEP350, CLCA4, GAP43, EXT1, FEM1C, SETD2, NDUFAF7, NRN1, ANGPTL1, DOP1B, DBH, FARSB, DCP2, DNAJC13, SPOCD1, OC90, RAF1, TBC1D9, ARPC2, HELLS, SORBS2, LYPD4, FCGRT, ZNF507, H1-7, OXSR1, WLS, FAM107B, SGK1, RBPJ, SMARCA5, KLHL26, SNRNP48, TRIM33, NT5E, EIF4E, CHGB, FHIT, CATSPERE, ARHGEF4, OLFM4, SLC16A12, DENND5A, RANBP17, SHPRH, TES, SCN9A, MME, LIMD2, TMEM170B, STEAP4, TSC22D2, APCS, CD44, YPEL5, BTBD7, TMEM200C, CYYR1, STAC, FAM13A, KCNMA1, LMBRD1, REV1, C10orf71, INPP5F, SDK1, NCEH1, PHTF2, DUSP16, C10orf67, CYTH1, BTBD3, PTCHD3, TMEM273, ATF7IP, CHMP2B, TRIM21, MYCBP2, TLE4, SUPT7L, PLCL1, SMG5, PDE4D, SMIM26, ARAP2, KRTAP10-8, RPAIN, TMEM38B, ATG5, BBS10, CLEC3B, SCN2B, TENT5A, ZDHHC20, CRACDL, TINCR, YEATS4, SEC11A, TNN, GRAMD2B, TOP2B, ZC2HC1A, RNF7, RNF146

Column: 12933_2025_2749_MOESM13_ESM.csv--ENSEMBL
Genes (2179): SPRYD3, NUDT12, SSTR3, ZNF292, HERC2, TTC28, RPRD2, MMP25, PEX3, PLCB1, LRIF1, AJAP1, TPH2, ANKRD28, ADGRV1, CCNB1IP1, ACR, SEMA6A, SMAP2, MTIF2, EDIL3, ETFB, OGFRL1, CLASP2, ZC3H13, ADAMDEC1, SP100, TMTC2, MGMT, ARL15, COLGALT1, ASAP1, FASTKD1, APCDD1L, NRP2, SFRP1, KCTD1, LRBA, USP25, SGK1, PDE4A, VEGFC, GAA, GSTCD, MTRF1L, AGR3, ACACA, HERC5, LHCGR, MARCHF7, TAX1BP1, TMEM150C, RGS2, RAPGEF2, BEND5, CD47, MRPL32, MOV10L1, FNDC3A, GLCE, TAF4B, AP1S1, TBC1D22A, GRIP1, ADGRG6, FOXO3, SCAND1, TRAF6, P2RY12, MTR, WASHC4, APC, CHGB, CBLB, IMMP1L, CDK5R1, ELL2, NAPG, ACKR4, KSR1, TENM2, FIGNL1, RAP1A, GNAQ, TENT5A, ACOT12, SYCN, INHBA, MBP, BCAR3, ALPK1, SPINK9, ORC4, KAT6A, DNAJB12, SYT5, IGF2BP3, IFNGR1, OSTF1, USP3, REV3L, LPIN2, CYP2J2, KIF13A, POLR1D, SLC5A3, ICA1, IL1R1, HBP1, PTEN, ZC3H14, FLNB, CDCA2, FRY, STRIT1, SEMA3A, EIF4ENIF1, RAP2B, PHACTR4, PSMD14, CACNG3, CELF6, RTKN2, CALD1, CNTNAP5, INPP4B, ATP9B, TET2, CCDC38, MVB12B, AFF1, EMC2, ARID3B, KAZALD1, SESN3, SLC9A9, DDIT4L, MAPK10, RSRC1, ATP11B, PALS2, CNIH3, VPS54, TP53TG5, SLC4A7, PRKACB, ARHGEF33, TMEM182, SLC35B3, CDK19, PALS1, PDS5B, HELT, FBXW7, TM2D3, TBC1D5, LINS1, PLOD1, CCNB1, P4HA2, GPHN, SMC4, C4orf33, AADAC, SOX6, EDN1, LRCH3, AFTPH, AHCYL2, USP38, MRE11, IFT70B, DMP1, CDK3, CCDC171, MAFB, AKAP5, ERN2, TUT4, GLIS1, VPS50, ITGA9, HMBOX1, RSL24D1, COL17A1, MKX, CRYBG1, SRPK1, GCA, CACNA1I, UCN3, RNFT2, EMB, SWT1, TIMP4, MXI1, XRRA1, CDC42EP3, TMEM123, PIK3R6, RXFP1, STARD13, AGO3, SULT2B1, MSTN, GNG10, HSPB7, PTPRK, DRAM2, PMS1, OR4E2, LMBRD1, CXCL6, FILIP1L, PAK4, SCEL, TMEM37, SMARCA5, ERP44, CUEDC1, ANKRD26, CACNA2D4, TBCA, SETD5, NPIPB5, RLIG1, G3BP2, TMEM200C, FOXN3, CDC42BPG, PKN2, SART3, PUM1, SEC63, ESF1, PRR16, GBA3, YTHDF3, KCNIP1, NR3C1, PPBP, MCTP2, AGTPBP1, TTC39C, TMEM65, COXFA4, UBR3, DKK4, DOCK10, TACSTD2, CYP4F3, MRPS22, IMPA2, GREM1, PEAK1, YWHAQ, GMNN, RASGRP1, LRRC17, ZNF124, ZNF644, MACO1, NARF, TANC1, SEL1L3, CLDN14, AOPEP, EXOC6B, TIGD2, KLF12, DDX60L, ATRN, KNTC1, NEDD9, TTLL5, DMRTA2, KIAA1614, FLYWCH1, ST6GALNAC3, KCTD3, MICAL2, MYCT1, DRC8, OXR1, SLCO4A1, KMT2E, FBXL20, QTGAL, ATP8B4, TMCC1, SECISBP2L, TMEM26, C1orf185, USP15, SLC39A8, PELO, SOX30, REEP3, KDM7A, BAG2, GOLGA4, ARL5B, PKP4, RNF34, AGBL2, SMCO2, ATP2B1, LCORL, GREB1, RUNX1, NEMF, SERTAD2, STXBP5, CATSPERE, ST8SIA4, CHCT1, RTN4, FAF2, CDC14B, R3HCC1L, JARID2, ZYG11A, PDCD6IP, LAMP3, EXTL2, TACR1, SVOPL, KLF17, ARHGEF28, CREB5, ATG5, TMEM161B, PRCP, SP140L, COPRS, FTCDNL1, COBLL1, HMCN1, PF4, ART4, CEP152, CISD1, HSPA9, NEDD4, PRKCE, LRRCC1, RYK, GORASP2, ZFP36L1, GBP1, IWS1, ANKRD17, BUB3, KCNAB1, PHF14, TOGARAM1, GTF2B, UBP1, AIMP1, SNCA, PHKB, CSNK1G3, ATP5PB, NKIRAS1, TRIQK, SPIDR, CLPB, VPS13A, MELTF, OGN, DPY19L2, BCHE, KCNQ1, FAM171A1, HMG20A, SLC12A4, TMEM135, TMEM170B, NEB, ZFYVE9, AAGAB, TBCEL, MALT1, MPHOSPH10, DYNLRB1, CARD6, RICTOR, PIK3CA, ITM2B, LHFPL6, CACNA2D1, KCMF1, PAX3, TCP11L2, TANC2, PAK1, CPEB2, ANO10, SLC35E3, METTL15, URI1, GPR183, ATP1B1, BEGAIN, SALL3, LYPLAL1, MRM1, CXCL8, SLAMF1, ITGB1, NUDT3, CC2D2A, AGPS, HIPK3, VNN1, PLAGL1, PDCD1LG2, ABI2, WDR11, FBN1, KLF13, PDE11A, ARHGAP24, EPHA2, FIP1L1, C12orf71, SATB1, MYO1E, DEPDC1, NLRP12, CD226, MYT1L, ZSWIM5, FANCG, RDX, MIB1, EHD4, DDX10, ENTPD1, CAPZA2, TBC1D15, HDAC5, DHFR, CPNE8, ERVFRD-1, SPEF2, ARHGAP25, LMBR1, DYSF, CR2, FAM171B, RBMS1, PBX3, CMSS1, ZFYVE26, NAA50, RASA1, CD1B, DHRS2, SMIM20, KIDINS220, RALA, RNF182, SDK1, TMEM131, FKBP15, WDFY3, CARMIL1, CCNH, CLTCL1, ZRANB3, SSBP2, EPS15, DAPP1, DIXDC1, PRKAG2, TRIB1, GASK1B, LEAP2, PNMA1, SLC22A17, IPCEF1, MAP3K13, IER3IP1, FAM161A, NUP54, LRRC70, SMAP1, NIPAL2, SH3BGRL2, HIVEP1, CLIC4, POC1A, SBF2, PDE1C, MYH7B, CCDC150, COA1, DACH1, AXDND1, SLC45A4, C10orf105, PDE7B, COL24A1, SLX4IP, STBD1, AGBL3, FERMT1, SLC22A11, TRPS1, CDKN3, ZC3H15, LY75, LRRC37A3, IRF6, SERP2, KIAA0825, ACACB, LGALS3, AP5M1, CLEC3B, ZNF184, NLGN1, PHF20L1, STMN4, ODF2L, STRBP, TBC1D2, SIDT1, SP3, LTBP1, MAPK8, MRPS28, HTR7, ABCA1, RNF146, PPARG, PIAS2, RIF1, MYH6, RIC8B, IL1RAP, CUL3, IL1RN, PPP1R12A, PPAT, MPZL3, NCKAP1L, PTK2, TDRD12, PAPOLA, SLC1A2, PHF11, ZNF564, FZD6, BDNF, ADAM17, PDE3B, SLC16A14, ZNF407, UBE2U, STIM2, GNAT3, PTGER4, CRX, CCDC122, CLDN11, EMSY, NEDD4L, RASAL3, CLEC17A, RELN, TM4SF18, TSPYL5, DCP1B, PHAF1, NR3C2, PLSCR2, TGFBR2, TNRC18, FHIP1B, MEF2C, NAE1, PPM1B, ZCCHC2, PLCG1, MDFIC, KBTBD3, EIF2AK4, KPNA4, EGLN1, LRRC20, GPATCH2L, BMP2K, OSBPL1A, ZNF438, TBL1XR1, FIG4, COMMD10, KLF4, PLSCR5, EIPR1, DUS3L, AKAP13, ZRANB2, ZFHX3, KAT6B, PPM1H, ESD, PARP11, WDPCP, TCTN3, POU2F1, PPP4R1, NDRG1, RSPO2, FRS2, DPP4, GCLM, TXNL1, CREM, DMXL1, SETD2, CEP350, ZMYM2, OXSR1, NRXN2, EVI5, ETNPPL, FEZ2, SNX13, DCK, OTOG, NOX3, DPYSL3, DMXL2, IFT81, FYTTD1, PJA2, MTAP, LIMA1, TSNARE1, MAP3K20, TPM1, SLC18A1, FAM107B, PDCD10, CACNB4, GIGYF2, DEPDC5, CEBPD, WDR19, MORC3, CCDC59, ZEB1, HHLA1, PNN, DYM, SMG1, PIK3R1, ALPK2, ANKMY2, DHFR2, TMEFF2, SVIP, AADACL2, STOM, B3GNT6, CCDC102B, AUH, ANKS1A, BARD1, TFAM, CTR9, RGS1, PARP8, SFMBT1, DNAJC10, JMJD1C, DOK6, STT3B, LHFPL2, IQGAP1, IKZF3, OGDHL, INPP5F, MLLT10, VRK2, EPHA4, UBA6, RABGEF1, BCLAF1, TLR10, SRSF11, STAU2, REPS1, ANO2, MELK, RAP1GDS1, RHBDL3, MYRIP, SV2B, LARP6, OAT, MARCHF5, EFCAB11, IRAK3, CYTIP, IMMP2L, STARD3NL, FSTL1, SLC5A10, MKLN1, VPS35, ATP23, DIAPH3, HTATIP2, MBL2, TGFBR1, TNKS, SLC12A6, PRH2, OR56B1, PDK4, MFSD1, ZFP2, CERKL, DENND1B, RTTN, SLC30A2, F2R, TBC1D4, ARID1A, FBXW11, EXOSC4, C21orf58, ALDH3A1, VAPA, PLK2, ZNF490, USF3, ATP10D, DCUN1D5, SLC9A4, S1PR1, NME7, THRB, VEZF1, LMLN, YARS2, CSNK1A1, KIF6, NBAS, ATL1, CAMSAP3, EIF4A3, ZC3H6, MAN2A1, MAT2B, ACP3, SSRP1, GNA14, RAD18, SESN1, ARMC9, GLCCI1, CRYM, CCDC82, SESTD1, GOT2, NCOA1, TPRG1, PPARGC1B, ZEB2, ARHGEF38, MACIR, DGKH, CNTLN, CLEC9A, QTMAN, ACAP2, SORCS1, RPS13, TM9SF2, ERCC6, CCDC170, FAM133B, CPM, LLPH, RPS6KB1, CYP2R1, CXCR4, PLCB4, POLR3B, SLC14A2, DIS3, KCNMB2, BTN1A1, TMEM240, LYPD6B, VPS25, TMPRSS7, CPEB3, POLR1B, GTF3C4, IL22, RABGAP1L, HNRNPLL, CHST2, IRX3, PROKR2, SHOC1, ADCY3, SLC12A8, DENND1A, PHIP, CEP44, CCR3, BLTP3B, NAP1L1, BTAF1, KTN1, ACYP2, ACSS2, LRP12, DIPK2A, ARL4A, RECK, CDC14A, CUL5, PROB1, SMYD3, EPC2, HJURP, POT1, ORC5, XCL2, MINDY3, SLC1A3, SORL1, KEL, PKD2, PDCL, PGK2, IMPDH1, DUSP6, PRDM4, LHX9, INTS14, IPMK, IGLL1, RNGTT, PIAS1, COX18, XRCC4, DAAM1, KPNA1, UACA, MLNR, RAB33B, MEGF10, BLZF1, ASPM, AREG, CLOCK, ZBTB10, RBPJ, SNX2, RALGAPA1, NDUFS4, RAG2, KCNS2, UBL3, AKT3, ZNF214, SYNE1, FHOD3, HIF1A, AGFG1, SACM1L, ZUP1, RIC1, FCHSD2, ARHGAP20, CCM2, ADSS2, PCED1B, KIAA1958, DTWD1, OLIG1, CDC42BPA, OR52K2, SLC17A5, TRMT11, TP53BP2, NF1, PITRM1, DNA2, WNK1, GPBP1, NOG, C10orf67, IREB2, RAB11FIP2, NPAS2, HDAC2, MYOZ2, SQLE, AHDC1, PALLD, BIN1, MRPL33, NRIP1, CERT1, TIMP3, SYTL2, LTN1, PEDS1, CMC1, GSK3B, NCOA5, TRIM37, RNF111, IFT25, RYR1, IL6ST, CNOT2, CHD7, ARFGEF1, AKNAD1, LACTB2, SLC40A1, LRRN3, FRYL, LRP8, ZFP1, NFIL3, CHRM3, LMO7, EXT1, OR6P1, TIGD4, TULP4, APBA1, PCGF5, MDH1, RCHY1, GOLIM4, UBXN2B, PIGN, PPCDC, SRBD1, PRIMPOL, PIGC, TSN, ATL2, FBXO11, TMEM247, LRRK2, PREP, ALDH1A1, DZIP1, CWC27, MAML3, COP1, EIF4G3, RAB18, UHRF2, TMEM38B, KCNH7, SDCBP2, GLB1, SUPT3H, VPS41, EAPP, STK39, ADAMTS3, C1QTNF7, RTL6, HACD2, CPEB4, SLCO4C1, DAPK2, TIAM2, MIS18BP1, RAD54B, NFYB, CMPK2, SLAIN1, POLN, NME8, RPRD1A, RGS6, CARMIL2, SHOC2, EGLN3, RFX7, NKAIN2, CHD6, IFT57, FSTL4, TAF3, TOP2B, HMGB2, LNPK, DUS2, CTSO, VAMP4, ABCE1, TAF2, MITF, HTR2A, MEF2A, ZNF619, NEGR1, SEMA6B, PRH1, ZFAND5, PELI2, VCAM1, EED, ZNF462, ARFIP1, MAN1A1, CD86, C15orf40, NEK1, PDLIM5, DYRK4, CXCL3, STAB2, AADAT, SELL, SLC8A1, EFNA5, ERCC6L2, RASL11B, LGR4, DNAJB4, NUMB, CACHD1, RFC3, BMP10, PAWR, AP4E1, SLC44A3, PCSK1, RNF144A, SEC13, AQP11, HNMT, RNLS, RCAN3, SPG11, NBN, OR5AU1, DTNBP1, CFHR4, TAOK1, KIFBP, VWF, SRI, YBX1, FBN3, MTMR2, DHRS9, GLIS3, RHEB, SMAD1, CYP39A1, HNRNPD, STRA8, CNOT6L, GALNT1, KLHDC10, CKMT1A, PIEZO2, SETD9, MCTP1, KLHL28, MIER1, ZCWPW2, ZNF107, OR2T8, TMEM178A, MARCKS, TMBIM4, STX18, KCNJ6, BCAS3, CCDC91, TPD52L1, SPRY1, PSD3, MRPS6, SACK1D, ANK3, RAB30, XPO7, GPR22, PET117, LIMK2, SCAPER, CEP85L, LGALSL, DNAJC24, BACH1, DNM3, B4GALT6, LRRC58, ANKRD31, FMNL2, SLC71A2, PRKAR2B, ZNF507, CC2D2B, PRKG1, VWA8, ZNF516, RPTOR, NCF2, CREB1, AP3B1, TRIM44, NFXL1, ANKRD12, LYST, EPM2A, CHCHD3, MON2, CHD1, NPAT, WWP1, ZNF148, DHX15, ARAP2, PRR18, MYOM1, NHLH2, ARHGAP15, MED21, SCFD1, ST7, MTHFD1L, WDR70, CAST, COL23A1, TBC1D23, TANK, FAM168A, CAB39, HS3ST1, USP44, TNFSF4, NOBOX, POU5F2, ADAMTS19, ZFAND2A, TRIM33, DCLK2, CTDSPL2, NANP, LIN9, CTXN3, CD36, CFD, MYZAP, ARMC3, JMY, TSNAX, FASLG, ZDHHC20, LCLAT1, CSGALNACT1, NUDCD1, PYGL, RANBP17, ANGPTL1, ELMO1, SH2B2, NPVF, CSMD3, METTL8, FBXO47, MBNL1, SMARCA2, AFG2A, EDEM3, NGLY1, CERS6, KCNJ16, RASA2, XIRP2, SAMTOR, SYNRG, CHRDL2, SMAD2, WDR49, GBE1, KIFAP3, RERE, CMTM7, PPP1R12B, CEBPZOS, DAZL, GPR135, ADGRE2, PRRG4, PDE3A, SLC16A12, ZNF668, ATP1A1, RASAL2, AACS, PCDH9, RALBP1, C3, HMGCS2, FMO1, GPR88, SLC27A2, NBEAL1, CD2AP, CLRN1, MEGF9, GAB1, CD44, KLF7, JAK2, NCOA2, SLC9C1, DSE, USPL1, OR9A4, UQCRC1, PARD3, ADAM10, FHIT, CFAP69, TTI2, ZFAND6, RABGAP1, SPECC1, WRN, HADHB, NUP37, EXOC5, STK3, TRIL, SUSD6, C6orf120, SDCCAG8, NFIB, AQP7, TMPRSS4, SYNE2, BRIP1, AHR, EXOC4, CHCHD5, WWOX, EPB41, GRIK4, TGFB3, USP47, ALG5, RFX8, GNG4, FAT4, SLC25A32, KCTD12, RNF145, KPNA3, DAB2, MNS1, H3-5, CDC7, CWC22, RLN1, ARID4B, ZSWIM6, GMPR, BCL3, ACTR3, ATG10, AFF3, PHF21A, MYBPC1, ZNF706, MAP2K1, STARD10, ATXN1, CARD18, ASTE1, PEX14, PSME4, ARID1B, CDYL, SUCO, ADCY5, PHTF2, SLC71A1, RWDD3, HDGFL1, MICU2, TCF12, NET1, RMI1, MECOM, ARHGEF15, SUGCT, TMEM144, SENP8, ARHGAP21, MSR1, BIRC6, ARL6, TEX9, STAM, ZBTB2, COPZ1, TMEM100, MPDZ, FAM174A, MFAP3, USP34, SCPEP1, LPP, TTC39A, GAPT, ZNF18, CHN2, KPNA5, HGF, MSC, SCN1A, RMP64, NEK9, PGRMC2, DCBLD2, NIPBL, CRACDL, TLCD4, ZNF326, FBXO34, FOXN2, CEP63, METTL16, DCAF5, RIPOR2, ULK1, ZNF484, ZCWPW1, MGRN1, COL14A1, TFEC, PTH2R, FAT3, ITFG1, ZDHHC21, NSL1, TGIF1, PAG1, SLC10A7, NMD3, UBQLNL, SLC26A4, TMEM168, HERC4, SAE1, ZNF263, OTP, FKBP9, ARMH4, SCAF4, RAB2A, AKAP7, RNF217, FAR1, MEF2D, CYRIA, ALOX12, CPA4, ACSL3, TEX15, LPGAT1, TUBE1, DNAAF9, ATM, VRK1, LRMDA, LURAP1L, NEK7, RTN1, GON4L, DGKE, SLC35A5, USP1, UBE3D, PRKCH, HELZ, BTG4, MPPED2, CAPZA3, RXRA, EFCAB5, MAP3K4, CLEC6A, LNX2, PPA2, ALDH9A1, B3GALT2, CHP1, FHDC1, RTP2, ETS1, BLOC1S6, CCSER2, B4GALNT3, IL15, ZNF648, NRAS, DNAJC25-GNG10, FGF6, LDAH, BTRC, ZBTB20, MED13, FTO, GGT5, SPRED1, ADGRF1, SDR42E1, GABPA, FAM110A, UPB1, NSMCE2, SIK3, CDK15, MAP2K5, TAFA2, HACD4, ASCC3, RNF157, UAP1, USP40, WAPL, OXER1, ATP2C1, CENPE, RPA3, ACTL9, BRCA2, LRRC1, PDE4D, AGK, CXXC5, B3GNT2, ETAA1, SSR3, KIAA1328, HDIP1, TAOK3, GHSR, SPOPL, BOC, SAMD4A, UBE3A, PLXDC2, KIF16B, MTDH, PROCA1, GRHL2, FBN2, C1GALT1, EPG5, LRRC8C, RGS17, DNAJB14, FBXO42, PLEKHA5, YTHDC2, ZNRF1, ZNF365, PRKD3, CD200, NCOA6, RAP2A, HLCS, PARD3B, RAD23B, PFDN4, RAB28, SEPTIN7, WASF1, CYP26C1, SLC39A13, DPH5, DOCK2, USP6NL, C9orf72, SLC30A1, CD55, ANKIB1, ALKBH3, BMI1, HTR4, YIPF4, AASDHPPT, SCMH1, CEP192, ERC1, NOL8, CCR4, EFNA1, FRMD3, COQ2, DMTF1, FBXO38, GPR141, SLAIN2, TES, RASSF6, HACE1, IFT80, DNAJA1, MYLIP, SAMSN1, PCNX1, CTLA4, CENPC, ROR1, TAS2R43, PIGU, VCAN, RIOK1, HEATR5A, P4HA1, GNAZ, GPD2, TRAF3IP2, PHKG1, CAMTA1, AP2B1, ICE2, PPM1A, SPIN1, ERGIC2, ECT2L, PLAAT1, PYURF, U2SURP, USP24, CALN1, C1orf21, ARK2N, MIGA1, CCNL1, UBR2, RNF216, PMCH, ATR, CDC50A, NUP42, DDX60, CIT, LBR, KICS2, GXYLT1, ZNF2, PPIC, NTPCR, TLR1, EIF3A, CHD9, GDF7, CHRD, SGMS1, CDIN1, SLC25A46, RNF6, STXBP6, TSC22D2, ATP6V1D, NFKB1, FARSB, NIBAN3, LMF1, HELB, FAR2, MGAT4A, CLYBL, CETN3, SGIP1, TRAK1, MAST4, LSM14A, EPAS1, MEX3C, WDR43, LTF, TAB2, TLE4, PLA2G4A, CD28, SRGAP1, CTNNAL1, PICALM, NCEH1, MAP4K3, SPRY2, DENND4C, ZNF37A, ZNF343, CACNB2, SRFBP1, CRADD, FOXJ3, SWAP70, WWC2, DIS3L2, CELF3, SEMA3C, OSBPL3, ATG7, CCSER1, BCL6, TMOD3, CSGALNACT2, POLRMT, MLH1, ABCG2, RBM26, FNIP2, C8orf34, CLASP1, RBFOX2, ADGB, STPG1, NOL7, CDK14, SUPT20H, FBXL17, LRRC7, SLC8A3, TMEM74, MLLT3, TLK1, PLA2R1, LRRN1, ABCC4, ARB2A, UBE2E1, QKI, MYCBP2, VIM, SNTB1, TASOR2, SNRK, FOLR3, RUFY3, RPS6KA5, GPR176, MND1, GJA3, PHACTR2, SH3RF1, ABCB5, CHIC2, NUBPL, SGK3, STX8, IGFN1, RCN2, EOMES, NDFIP2, KTI12, ZSWIM2, EFCAB13, PRPF18, BTBD9, PCMTD1, SLF1, STX7, MAPKAP1, ZBBX, ZFP64, HORMAD2, OLFML2B, EBF1, KLF6, AEBP2, VPS8, SCLT1, SORBS2, C9orf85, KDM4C, SMC6, NDUFA12, DBR1, CTDSPL, FUT8, PDGFC, KBTBD2, OTOGL, C3orf38, THADA, ITPRID2, ATP13A4, CCDC6, SUSD2, TRAF5, MRPL1, MR1, FOCAD, TG, INTS6, NCOA3, ANGPTL3, IVNS1ABP, RC3H1, TMEM207, ZNF608, SCAF11, HOPX, SPTBN1, SFXN1, FHL5, ZNF277, BANK1, DISP1, ANKRD44, PLEK, VDAC2, ELP4, ATP6V1A, PDE8B, OSBPL8, RCAN2, LPL, MSRB3, KCNMA1, ARSB, DGCR2, LCOR, RBBP6, ADAM32, CFAP20DC, GOLGB1, MTA3, PSMD12, KYNU, PAN3, EEA1, DYNC1I2, PSMA8, MGST2, TMED5, GCM1, HOMER1, EML4, CCER1, ENTPD7, METTL21A, BTBD8, PROS1, VPS13C, UBE2E3, RUNX2, TRIOBP, PPP3CC, NCKAP1, IGF2BP2, SLC20A2, CDKAL1, BCL2L11, HNRNPA3, C1orf87, ZNF804A, PPP3CA, KMT2C, UBAP2L, SMIM18, UTRN, PCNX2, TDRD5, BCKDHB, CD46, PRSS38, GARIN2, GIMD1, UFM1, TLR5, HSPA4L, RORB, STAG1, HSF2, TRIM69, MAP2, ZDHHC3, DNAH12, SMIM15, ZNF704, UIMC1, LOXL4, ARID5B, COX6C, BBX, AGL, FAM184A, CAAP1, NIBAN1, ECT2, ABCB9, SNX27, SULT1A1, VTA1, CD200R1L, REC114, PPP1R15B, TRAM1, FGF12, ADTRP, LCN12, VPS45, MAB21L2, TRIB2, NREP, COL28A1, DNAJC1, ZNF557, S1PR3, FGFBP3, TSPAN13, FNBP1L, ANGPT1, NCOR1, ENPP5, WDFY4, PPP2R5A, CCDC71L, DYNLT5, LRFN5, EIF4E3, PRKAG3, IBTK, TSGA10, ZNF189, PRSS3, RAD51B, SCAF8, CYYR1, C4BPA, PHGDH, RNF144B, RUFY1, ZFAND3, IL18R1, TNRC6A, MAN1A2, GLS, ANKRD50, USP32, TRIP11, CUBN, SH3GLB1, DPYD, GMDS, CNBD2, SAXO6, MEIS1, CD180, DTD1, GPR25, TRHR, SLC24A4, TMEM92, UBE2H, SDAD1, HNRNPR, ZMYND11, ABCA10, ZNF451, NBEA, STK17B, GMCL1, MBLAC2, KIF5C, RNF2, E2F5, SLC35F5, USF2, ANO6, PPIG, WDR7, NRXN1, NADK2, LRRC8B, RAP1GAP2, ZNF385C, CDKL1, CLCA4, TOP1, ADO, COMMD8, HMGB1, NLRC4, CDC40, SEMA4F, GRID1, MISO1, TJP2, ANXA1, NFE2L2, CPNE3, GYPC, RTN4RL2, SERPINE2, MMS22L, PPP1R1C, ATP2A2, TRMT1L, KCNH8, TECPR2, CMTR2, DENND2C, ST3GAL1, ATG16L2, PARP9, CDK7, SOSTDC1, ATXN10, P2RY1, ADGRF3, NAF1, ABL1, RASSF9, HS6ST1, CCDC146, DACT1, CEP170, FZD1, PLSCR1, SUCLG1, BAZ2B, FGF7, HAND1, RANBP9, LRRK1, ELF2, EFL1, CDC42SE2, ABHD17B, TMEM225B, ABTB3, CDK17, PTPN11, TDRD7, PPP2R5E, SENP7, DZIP1L, SYPL1, CTSC, ZNF273, SOCS5, CFL2, WNK2, ARHGAP18, ZNF638, EIF3H, USP8, TMEM106B, RGS12, NAALADL2, KCNJ2, MMRN1, SIPA1L1, LCA5, INSM1, TPST1, SLC2A4RG, BLTP1, RAB21, SMARCC1, TMC3, CEP162, AGO4, ZNF385D, MED12L, HAUS5, ADRA2A, CR1L, RIN3, ACER3, HUS1B, ADK, LAMA3, KCTD2, RNF13, HIVEP2, EBAG9, NLN, ZCCHC4, DAOA, MAP4K5, TNFRSF11A, SARAF, IKZF2, PLD1, STK4, CCT5, SLC38A2, CCNY, CITED2, SFT2D3, DNAJC3, PCM1, CGGBP1, KCNK9, ACTL7B, EXT2, CPED1, APOBEC3H, DLD, RFX3, DCT, ARID2, PPIP5K2, GNS, ZFPM2, CEP128, AUTS2, ARHGEF16, EPB41L3, WDR3, TAFA5, LAMB1, MRTFB, MTMR9, PLEKHG7, RNF7, C8orf88, KDR, ALMS1, UCHL5, MYO18B, ITPR2, RPL4, CIP2A, DYRK1A, ATG2B, CSNK2A3, MMADHC, FPGT, ATP5MC3, NUP205, PPP1R8, HDAC9, MANEA, SPRTN, SEC22A, NUMA1, FAM13A, ENOSF1, AKAP11, RNF152, RBM27, SZT2, GSAP, PEX6, CAGE1, ZNF425, CNOT4, DLG1, NRBF2, TNNI2, SLC35D4, DCTN1, SHPRH, SH3GL2, CNOT7, MAPRE1, FEM1B, HSPA4, CRYZL1, SOX17, TFDP2, KLHL32, AZI2, LACC1, FBXL5, OR52H1, CPQ, POLL, CAMK2D, SNX18, ANTXR2, MAP3K5, CSTF3, MIER3, RRM1, RUFY4, PDC, TRAPPC13, NFIA, POGLUT3, USP48, CHRM5, STARD4, INSM2, GREB1L, RUFY2, APLP2, ZNF160, SREK1, PPARGC1A, SDHAF3, ZNF875, AKR1B15, KANSL1L, MFSD6, FREM3, TDRD3, PLCL2, TLR4, UVRAG, RNF38, GNG7, TRANK1, ATF7IP, ERBIN, ANKHD1, CAMK2B, MTERF2, CCDC14, CDK8, USP33, HTR2B, PSMD1, MGARP, VPS13B, ZCCHC7, LYRM7, MPHOSPH8, BRMS1L, C2CD5, TBK1, PLAAT5, BBS9, ADRB2, FBRSL1, ATF6, CDCA7L, MET, PHF3, UBE2Q2, LSM6, WNT4, MAP3K1, SLC22A15, UHMK1, ACVR2A, GATA6, AK3, IFIH1, RIOX2, KIF13B, DCLRE1A, LY86, WASL, AIG1, LIPN, OGDH, FER, CHST10, DMBT1, PCBP3, MAP4K4, RB1CC1
